Source: Rummagene, which extracts columns of genes from supplementary tables. Genes are given as human symbols even where the study used another organism, and not in the table's order.

Genes (22): DLX5 RYR2 TCF15 RBPJL ITGA2 ZNF275 LYRM4 CHMP4C GFOD1 SACK1G NKX6-3 DUSP6 ZFP28 ZNF180 DYNLT2 SUSD4 PITX1 HPDL SOX11 SLC2A11 CDX2 CABYR
Column: mmc3.xlsx-Supplementary_table_3a-Unnamed_1
Caption: of regulators is established with an adjusted p <0.05. See also Tables S2 and **S3**  Table S3. Target and regulator genes of SparseGMM modules, related to Table 1 and Figure 4(a) Regulator Genes of robust modules (average Jaccard Index=>0.7 in module subnetwork). (b) Target Genes in robust modules (average Jaccard Index=>0.7 in module subnetwork). (c) Regulator and target genes for the EMT and stemness community

Genes (13): CYP7B1 PIGN CFB PCSK6 SERPINC1 CFH ORM1 SDC2 NFATC3 FGB ORM2 MAN2B2 C1S
Column: mmc3.xlsx-Supplementary_table_3a-Unnamed_2

Genes (24): FGB TATDN1 SPTLC1 LAMP1 MSH6 DDX6 G3BP2 TMEM192 DCAF13 NUDT9 PIGN ASPSCR1 SSR1 ZBED6 PDIA6 NFATC3 CTSS CYP7B1 EIF4E SMC2 TRAPPC1 MANBA DNAJC4 DTD1
Column: mmc3.xlsx-Supplementary_table_3a-Unnamed_3

Genes (20): FLNC KRT6C IGF2BP3 TMEM106A HOXC10 CD38 GLTPD2 THNSL2 DLX3 NKX2-5 TG PITPNC1 SH3PXD2B PPFIBP2 POU4F3 ZSCAN23 BCL2L14 KLF16 NKX2-1 APOBEC2
Column: mmc3.xlsx-Supplementary_table_3a-Unnamed_4

Genes (20): PSMB8 OAS2 CD74 UNKL GIMAP2 ZBTB32 CXCL9 CXCL11 FAM111A CD40 EOMES TAP2 PDCD1LG2 KIAA0040 PARP14 CARD16 PLAAT4 GOLPH3L HLA-A NMI
Column: mmc3.xlsx-Supplementary_table_3a-Unnamed_7

Genes (31): F9 SLCO1B1 ADH4 ITIH3 HAAO TM4SF5 ABCG5 FGG ITIH1 KLKB1 ALB F7 SLC25A13 EPB41L4B SPP2 SLC26A1 HPX APOA1 ACOX2 SLC25A33 SERPINC1 HNF4A RBP5 BHMT2 PDXP LIPG APOA2 LCN12 NR1H4 FMO5 AADAC
Column: mmc3.xlsx-Supplementary_table_3a-Unnamed_8

Genes (11): NFE2L2 IFI6 PARP14 PARP12 RTP4 HERC6 OAS2 IFIT5 SP100 LAP3 ISG15
Column: mmc3.xlsx-Supplementary_table_3a-Unnamed_9

Genes (21): RASAL3 BIN2 GPR18 CARD16 MAP4K1 PLEKHO1 IL4I1 S1PR4 BCL11B FGD3 PVRIG CHRNB1 CXCL9 ZNF683 CD52 ITK CRTAM IRF4 EOMES PDCD1 CXCR6
Column: mmc3.xlsx-Supplementary_table_3a-Unnamed_10

Genes (24): HPSE GIMAP1 GNA15 PDCD1LG2 TYROBP CRTAM PILRA LITAF DOK2 C1orf162 PIK3R5 EBI3 BIN2 PARVG EVI2A GAB3 PIK3CG UCP2 VAV1 LCP1 KCNIP4 PLEK CD74 TLR4
Column: mmc3.xlsx-Supplementary_table_3a-Unnamed_11

Genes (14): ACAT2 SQLE SLC26A1 CLIP1 TRAF3IP2 MVD PNPLA3 ERG28 SREBF2 SCD HCN3 NSDHL TMEM97 CCDC69
Column: mmc3.xlsx-Supplementary_table_3a-Unnamed_14

Genes (69): PHF23 SP3 HMGXB4 RAD9B ZNF652 SMC3 ZNF396 ZNF605 SKA1 ALDH4A1 MTBP BACE2 TPX2 XRCC3 FAM111A MESP2 CDK2 FOXM1 CENPU STMN1 CHEK1 ZBTB12 HP1BP3 HAUS1 PHF19 MCM7 MSH6 MESP1 HMGB2 MCM5 SCML1 CENPA ZNF771 PKMYT1 CDCA8 HASPIN RACGAP1 HJURP CENPE CDK6 BRCA1 GRINA SMARCC2 TACC3 CEP55 GNPDA2 ZDHHC21 EEIG1 KIF15 D2HGDH MCM10 BLM CDC20 H2AZ1 BLZF1 CDKN3 HSF2 PRC1 DNMT1 EXO1 MCM3 SLC27A4 LBR FBXO5 FANCI RIBC2 DNAJC9 TRIP13 VRK1
Column: mmc3.xlsx-Supplementary_table_3a-Unnamed_15

Genes (29): NPDC1 HAND2 PODXL S1PR1 FAM124B GIMAP1 PFKFB4 HEG1 COL4A1 SOX18 JAM3 SCARF1 PROCR OLFML2A TAGLN EMCN JCAD LAYN COL15A1 LDB2 KCNMB3 AIF1L EOMES LXN SDC2 SEMA6B SOX7 COX7A1 NRN1
Column: mmc3.xlsx-Supplementary_table_3a-Unnamed_16

Genes (18): CARS2 PTPRU MAN2B2 RPS18 IRAK1 CLOCK RPS12 BHMT2 TNFRSF11A RPL23 LRP11 RPL4 RPL12 FBL RPL9 IL1R2 VILL KIAA0232
Column: mmc3.xlsx-Supplementary_table_3a-Unnamed_17

Genes (116): CYP27A1 AGMO PAH PXMP2 AFP ANXA10 ECM2 ACOT13 CES5A ECHS1 ABHD15 GATM CMBL PBLD FAXDC2 ACADL GYS2 DPPA4 DSG1 NTHL1 TNFSF10 ALDH7A1 IDNK SEC14L2 EHHADH TMEM14A CRYL1 MTHFD1 TMT1A MICU1 TCEA3 DHTKD1 CYP2C9 CYP2C8 HMGCS2 FMO5 PIPOX SULT1A1 ACADSB SARDH XDH HAGH PHLPP1 RGN CYP1A2 EPHX2 BCKDHB PON1 AKR1C4 ACAA1 SMIM19 KCNN2 CYP4F2 ABCA6 MME FOLH1 ACSM2A OGDHL CTNNA3 PCK2 ACOX1 ACOX2 RTN4 BHMT2 SLC34A1 UGT2B10 F7 CYP4X1 PLG NUDT6 SLC10A1 FMO4 AADAT HNMT CAT GALM ZMYND12 FMO3 CNGA1 FAM149A GSTK1 DDC ADH6 BBOX1 CYP4A11 ACSM3 PMEL ECI2 AKR1A1 CYP39A1 GLYAT BDH2 ESR1 IVD PEBP1 PTMS ENPP3 AKR1D1 DPYS MPDZ MAT1A GNMT ALAD ADH4 DMGDH ALDH5A1 TENM1 LDHD GBP7 ACADS ADH1A SLC2A2 GJB1 PECR LCAT ACSM2B
Column: mmc3.xlsx-Supplementary_table_3b-Supplementary_Table_3b_Target_and_regulator_genes_of_SparseGMM_modules_Target_Genes_in_robust_modules_average_Jaccard_Index_0_7_in_module_subnetwork

Genes (21): CELA3B GP2 SYCN PLA2G1B PNLIPRP1 CEL REG1A CELA2A PNLIP PRSS1 CELA2B CPB1 AMY2A CPA2 CTRB2 CTRC KLK1 CELA3A CLPS CTRB1 CPA1
Column: mmc3.xlsx-Supplementary_table_3b-Unnamed_1

Genes (47): PRG4 IL13RA1 HP APOB CPQ F2 ERAP1 C8B CLU AMBP HPX C4BPA APOH ATRN C2 AOX1 C3 CD14 C9 PLA2G12A CPB2 APOF SERPINA11 CFI LAP3 APCS CD302 MIA2 CD82 SERINC5 SERPINA6 ANPEP SERPING1 C1R CREBL2 CYP4F11 KCND3 LRP1 C6 C5 INS-IGF2 C4A GC GGCX C8A SIAE SERPINA7
Column: mmc3.xlsx-Supplementary_table_3b-Unnamed_2

Genes (78): APOOL AGT PARD3 PLBD2 LYRM2 DPY19L1 HBS1L GNL3L YWHAQ AGA HDAC2 LAMP2 SERPINA1 MTPN RAB5B TNPO1 TRIM44 NDUFS1 CCDC25 GMPS MAPK1 SMC1A BLTP2 GNS OLA1 TSLIG3B CSNK2A1 CYB5R4 PARK7 ACTR3 RAP1GDS1 TMX4 NOMO2 RCBTB1 PIGK SMCR8 RECQL SNX7 FTO CSTF2 MANSC1 GLUD2 HERC3 CTR9 TMEM184C PRKDC PLEKHA3 ZDHHC20 SMC3 LAMC1 PRPS2 TM2D2 FUCA2 ANTXR2 DERL1 OPA1 RBBP4 PTDSS1 SF3A1 AP3S2 CERS6 JAK1 EMC3 ANKEF1 SLC9B2 WDR3 PSMD14 NLN TRIP11 FECH TUBB TMED10 NAA50 ALG11 CAPZA2 BLTP3B DARS2 ZDHHC2
Column: mmc3.xlsx-Supplementary_table_3b-Unnamed_3

Genes (84): SDR9C7 ACTC1 MYH1 LCE1A TRDN LMOD3 NBPF8 LANCL3 C10orf71 STAC2 NPPA WFDC5 TNNT2 SFTPB NMRK2 ANKRD2 MYOZ2 MYL1 TNNC2 SMYD1 MYBPC2 MYBPC1 ACTN2 RYR1 TNNT3 CASQ1 POPDC3 ASB5 RPL3L CSRP3 CKM DCD SCGB2A2 TRIM54 MYO18B NRAP MYF6 SFTPC MYL7 TTN KRT14 TNNI1 TNNT1 MYOM3 MB PPP1R14C MYBPC3 S100A1 SFTPA1 TNNC1 KRT2 CALML5 TCAP TRIM72 MYL2 MYH2 CACNG1 SFTPA2 LCE2B MYLK2 TRIM63 DDN CASP14 XIRP2 MYL3 MYH7 LGALS7B LMOD2 KLHL41 KRT1 TNNI2 MYOZ1 VGLL2 HSPB3 KRTDAP MYL11 ACTA1 MYH6 SLN XIRP1 TNNI3 DES SYNPO2L PYGM
Column: mmc3.xlsx-Supplementary_table_3b-Unnamed_4

Genes (64): HS3ST5 SLC6A15 EPYC EDDM3A LENEP CDH9 DRGX MAGEA11 CT47B1 GRIN2A MRGPRD CHRM4 SPATA22 SIX4 ARMC3 SERPINB10 PSG9 ANKRD30B SMR3A PRAMEF1 IL1A LRFN2 B4GALNT2 CFAP107 HMX2 EPHA5 PSG3 POTEF PCDHA8 LMX1B ZBBX TMEM132B SPINK9 TPTE OR1F1 LEMD1 STOML3 ASB11 CKMT1A RIMS2 CAGE1 OR5H6 SPRR2B GOLGA6L10 COL2A1 CDC20B GSTA3 MAGEC1 MAGEB1 LY6G6D IL17B FGF5 LRRC52 OR51B4 S100A5 HTR2C ABCA12 TGM4 KCNH5 MAGEB6 FGF3 PRPS1L1 IFNA5 DAZ2
Column: mmc3.xlsx-Supplementary_table_3b-Unnamed_5

Genes (26): BTN2A2 TRIM69 FLT3LG IRF1 BTN3A2 HLA-B BATF2 HLA-E CD274 HLA-DMA NLRC5 HLA-F HLA-DOB TRIM21 TAPBP PSMB9 GBP4 CXCL10 IL15 BTN3A3 ETV7 TAP1 CASP1 SLC15A3 PSMB10 BTN3A1
Column: mmc3.xlsx-Supplementary_table_3b-Unnamed_7

Genes (60): MST1 APOC1 UPB1 MLXIPL PLA2G12B APOC3 BDH1 CFHR2 APOC2 CHAD ABCC6 HMGCS2 ANG C8A PLG PIPOX SULT2A1 LEAP2 APOB PROC GLYCTK MAT1A F2 AZGP1 ASGR1 CYP4F3 CYP2D6 SERPINF2 F12 HJV ANGPTL3 APOA5 ACOT12 PRAP1 HPR DPYS ABCG8 SERPIND1 RBP4 SARDH SLC2A2 KHK AMDHD1 RGN AHSG F5 HAO1 F13B CPB2 AMBP TF AGMAT A1BG AFM SERPINA10 INHBC PAH KNG1 CPN2 CDHR5
Column: mmc3.xlsx-Supplementary_table_3b-Unnamed_8

Genes (16): DDX60L IFITM1 PARP9 IFIT3 IFIH1 MX1 DDX60 IFI44 IFI44L RSAD2 CMPK2 USP18 IRF9 RIGI OAS3 OAS1
Column: mmc3.xlsx-Supplementary_table_3b-Unnamed_9

Genes (69): MYO1G CORO1A PTPN7 RGL4 CCL5 CARMIL2 RHOH GZMA IL21R SH2D1A PYHIN1 GZMK SLAMF7 C16orf54 LCK THEMIS LY9 TMC8 PTPN22 SNX20 SPN LTA CYTIP CD247 FASLG ASB2 CD8B CCR5 TIGIT ACAP1 RASGRP1 CD96 SLAMF6 CD3D RUNX3 PRKCQ CXCR3 DEF6 PTPRC CD3E PSTPIP1 UBASH3A SIRPG CTLA4 GBP5 ZBP1 PTPRCAP CD8A IL2RB IKZF1 ICOS CST7 AIM2 JAK3 SIT1 ZAP70 SLA2 CD27 CD48 CD6 ARHGAP9 JAKMIP1 CD2 TRAT1 ZNF831 CD3G CD5 TAGAP SLAMF1
Column: mmc3.xlsx-Supplementary_table_3b-Unnamed_10

Genes (72): HLA-DPB1 CYTH4 TFEC CSF1R NFAM1 AIF1 CD86 CMKLR1 LST1 FPR3 SELPLG CALHM6 FGD2 C3AR1 HAVCR2 DOCK2 C1QA FERMT3 SPI1 ARHGAP30 CLEC7A NCKAP1L LAPTM5 SIGLEC7 CYBB HCST TIPE2 CD33 HLA-DRA LCP2 CD53 NCF1 CD37 COTL1 LILRB1 CD84 GNGT2 DPEP2 C1QB GMFG PLCB2 ARHGDIB GPSM3 HLA-DMB SLA TLR8 MYO1F NCF4 SIGLEC9 SLAMF8 HCK WAS RNASE6 IL12RB1 AOAH DOK3 EVI2B MPEG1 GPR65 ITGB2 MS4A6A HLA-DOA CD180 SAMSN1 LILRB2 BTK C1QC HLA-DPA1 IGSF6 LY86 HCLS1 LILRB4
Column: mmc3.xlsx-Supplementary_table_3b-Unnamed_11

Genes (20): LSS HSD17B7 HMGCR HMGCS1 ELOVL6 ACACA IDI1 FASN STARD4 NEK8 FDPS MVK ACSS2 RDH11 FADS2 EBP DHCR7 FADS1 CYP51A1 MMAB
Column: mmc3.xlsx-Supplementary_table_3b-Unnamed_14

Genes (225): CHAF1B RRM1 KIF4A DBF4B FBXO43 CLSPN CHTF18 BRIP1 CCNA2 GPR19 KIF18A PAQR4 C5orf34 XRCC2 ACTL6A CENPO NEK2 POLE2 MELK AURKB PCLAF NSD2 NDE1 FIGNL1 CDCA5 CHAF1A DSN1 PRIM1 PSIP1 RRM2 NUF2 BUB1 KPNA2 TOP2A ASPM FEN1 CIT ERCC6L RFC4 CENPW RUMY2 POLD3 TIPIN MCM4 EZH2 USP1 NASP EME1 KIF11 CCNE2 RNASEH2A CENPF CDCA2 BRCA2 RUMY1 ESPL1 MND1 DDIAS HMMR CEP152 NUP155 FAM111B PTTG1 POLA1 CDT1 DCLRE1B KNTC1 SPATS2 BUB1B GTSE1 KIF24 POC1A ARHGAP11A E2F2 WDHD1 POLA2 C21orf58 NCAPD2 SUV39H2 DNA2 RAD51 ANLN SACK1D PRR11 KIF14 MSH2 IQGAP3 GMPS CENPI PLK1 SASS6 MCM2 SMC2 KIF23 TEDC2 NCAPG2 RFC2 NCAPH CDC6 DDX11 SAC3D1 E2F8 SPC25 MCM8 TROAP RUMY4 SMC4 TMEM106C NUSAP1 GAS2L3 E2F7 PSMC3IP UBE2T NCAPG CENPL WDR62 DTL CIP2A DONSON MAD2L1 LIN9 CENPM BIRC5 NEIL3 SKA3 COMMD2 PIF1 WDR76 ECT2 FANCE STIL CPAP SHCBP1 CENPQ CDC7 NEMP1 KIF20B NUP210 SPIN4 RTKN2 CCNB1 GPSM2 RAD18 E2F1 CCNB2 NRM PLK4 FANCB RAD51C INCENP TRAIP GINS3 CDC25C TTK TOPBP1 KIF2C AURKA ATAD5 HROB SLF1 DYNC2I2 KIFC1 CEP78 GINS1 TIMELESS TK1 POLQ CBX1 HAUS5 RFC3 CENPK PCNA CENPH SGO1 DEPDC1B OIP5 CKAP2 LMNB1 SUZ12 HELLS BARD1 TYMS GINS2 CDC45 CDCA3 FANCG MYO19 TMPO SPAG5 TUBG1 TCF19 MYBL2 DBF4 RFC5 CCDC163 RAD54L MKI67 MCM6 KIF18B FANCD2 ZWINT CDK1 NDC80 KIF20A DIAPH3 ASF1B PRIM2 CCNF DLGAP5 RAD51AP1 NCAPH2 C4orf46 UBE2C DEPDC1 GINS4 PBK NUP107 ZWILCH ESCO2 MXD3 SPC24 MASTL LIG1 SGO2 CKAP2L
Column: mmc3.xlsx-Supplementary_table_3b-Unnamed_15

Genes (55): GIPC3 SH2D3C PCDH12 KIF26A ARHGEF15 TIE1 CALCRL PTPRB CYYR1 GNG11 GASK1B CD34 PLVAP ROBO4 RAMP2 NOVA2 JAM2 FAM167B APLNR TSPAN18 ADCY4 CDH5 FGD5 ERG EXOC3L2 EFNB2 GIMAP8 MYCT1 GJA5 KDR BCL6B MMRN2 CLEC14A GJA4 SOX17 ADGRF5 FXYD6 TEK KANK3 RHOJ BMX ECSCR NOTCH4 ADGRL4 FLT4 USHBP1 TMEM204 DIPK2B ZNF521 SLCO2A1 ESAM ENG HSPA12B LMO2 SHROOM4
Column: mmc3.xlsx-Supplementary_table_3b-Unnamed_16

Genes (48): RPS29 NOP53 RPL23A RPL18A RPL7A RPL21 RPS28 ZNF581 RPS21 RPS17 RPS8 RPL37A RPL35 RPL34 RPL18 RPL31 EEF1B2 RPLP2 RPS27 RPL17 RPS10 RPL5 RPL28 RPL13A RPLP0 IMPDH2 RPS6 RPS15 RPS24 RPS2 RPL32 RPL13 RPL26 RPS23 RPL10A RPS4X RPL36A EEF1A1 RPL37 RPS16 RPL14 RPL39 RPL36 RPS5 RPS3 RPS19 RPSA RPS3A
Column: mmc3.xlsx-Supplementary_table_3b-Unnamed_17

Genes (11): GBGT1 ELK3 PROCR MECOM NPDC1 ZEB1 ALDH1A3 HNF1A FOSL1 EBF1 AKT3
Column: mmc3.xlsx-Supplementary_table_3c-Supplementary_Table_3c_Target_and_regulator_genes_of_SparseGMM_modules_Regulator_and_target_genes_for_the_EMT_and_stemness_community

Genes (363): GEM NFASC PCDHGB7 CHST1 PKNOX2 SLC6A6 NFATC1 LOXL1 RGS11 NAV1 VCAN TMSB15B GUCY1A1 CRACD GPX8 DACT3 CTTNBP2NL CACNA1C CCDC184 CNRIP1 DES MBOAT2 PLCXD3 PRR16 SSBP2 SPARC HEPH ORAI2 RBMS2 SLIT3 CLIC6 NBL1 PRICKLE1 VIM PGF GALNT7 MARVELD1 GJC1 MSRB3 PDGFRA TBXA2R TANC1 PCBP3 TSPYL5 MAP1B IGFBP5 ADCY3 SFRP1 COL6A3 NTF3 ARHGAP6 TIMP2 PLAC9 TPPP3 N4BP3 KCNMB1 COL6A1 PCDH7 CDR2L ARAP3 IGFBP6 PLAT NTRK2 CILP2 MMP28 LHX6 ADGRA2 VASH1 ITGA11 AFAP1 ACTA2 DNAH2 XYLT1 GLT8D2 IL34 SSC5D MAP3K12 DUSP4 C7 ENDOD1 CNN1 DACT1 LRRC15 POFUT4 LRRC49 GPBAR1 CACNB3 KIF3C ABI3BP CSPG4 ECM1 PXDN PDE1A MEIS3 BGN REM1 TMEM200A RIPOR1 TANC2 CCN5 CRISPLD2 CILP FAR1 ARHGAP23 HOXB2 THSD7B SRPX2 LRRC32 PCDH17 TUBB3 MRC2 SSPN CALHM5 LDB3 ARHGEF10 CNTN4 PNMA8B PNMA2 PRSS23 PODN GPR161 PGM2L1 FOXL1 NTM PMEPA1 TCEAL7 FAM171B TMEM119 IGFBP7 PTH1R SEMA3C LRRC4B LTC4S PTPN13 COL4A2 CD200 FLRT2 IL17RD COL3A1 TCF21 THBD PRRX1 PMP22 PLN COL8A1 RGS4 PFKFB3 EFEMP1 COL1A1 THBS2 CCDC8 COL13A1 JAG1 LRRC55 NMUR1 TAMALIN SLC35F2 ITGA3 LDLRAD3 CD93 CCN2 INMT ISLR CHST3 FNDC1 ANOS1 RCN3 MMP2 LUM OSBPL5 MAP1A CRIP2 SMOC2 PDGFRB TSHZ3 TUBA1A SHISA3 ADRA2A MCAM WFDC1 MMP14 CCL21 GABBR1 SRPX SELENON NOS3 DPYSL3 DCHS1 FAP EFS PLCL1 SCARF2 ITPKB EFEMP2 TMEM132E POPDC1 GFPT2 BHLHE41 LAMC3 CREB3L1 MOXD1 C1QTNF1 CDC42EP5 MAMDC2 FHOD1 MXRA5 F3 LAMA4 ELN SELP VCL HSPG2 SPRED1 FZD1 PLCB4 CALHM2 LRRC17 COL16A1 SGCA B3GNT9 TUBB6 ITGA9 C1QTNF7 TSPAN2 RNF112 CERCAM ADAM33 PCDHGA12 MFAP4 SYT11 PELI2 EMILIN1 TP53I11 CXCL12 ARMCX2 TIMP1 TGFB1I1 OLFML2B ADAMTS2 TPM4 LHFPL6 JHY NES C1QTNF2 CTSK HIC1 FBLN5 DENND3 THY1 CPXM2 TGFB3 FSTL1 PCDHGC3 CDH11 LDAF1 NID2 PDLIM4 TPBG LBH MYLIP FGFR1 SLC24A3 FUT8 SULF1 COL1A2 ID4 ADAMTS7 PTGIS HSPB7 CAVIN1 SUSD5 RALB HOXB4 METRNL CCDC80 PLXDC1 FMNL3 OSBPL10 MYH11 FHL2 NOTCH3 COL12A1 LPAR1 PRKX PRKG1 POSTN RASL12 PRELP FIBIN NHS PTGIR CPXM1 LOXL2 PDZRN3 ANTXR1 DOK5 EHD2 SLC9A1 NRGN MGP SYTL2 LTBP2 RAI2 FSCN1 LTBP4 SAMD14 LAMA2 SVEP1 GGT5 HOXB3 RCAN2 EPHA3 ROR2 JPH2 COL8A2 PDP1 NEXN GLI3 SFRP4 HDGFL3 PYGM EMP1 EFNB3 NGFR KIRREL1 COL6A2 FBN1 DCLK1 ALDH1L2 ADAMTS12 CCDC74A FMOD ARHGEF17 TNC DPT ITGBL1 GRAP MYOF HRH1 TNXB PCDH18 DCN GAS1 PLA2R1 ACVRL1 FGF7 CD248 LGI2 SYNPO2 KCNA5 TWIST1 CAMKK1 SYDE1 EDNRA F2R PODNL1 EHD3 CLEC11A UNC5B KCNE4 IQSEC2 IRAG1 FBLN2
Column: mmc3.xlsx-Supplementary_table_3c-Unnamed_1

Paper: PMC9939431
